Source: Rummagene, which extracts columns of genes from supplementary tables. Genes are given as human symbols even where the study used another organism, and not in the table's order.

Genes (24): COL10A1, PDGFRL, IFI27, THBS2, CTSK, COL1A2, MKI67, ESR1, FN1, SPARC, LUM, MMP14, IL32, SULF1, COL1A1, ISG15, POSTN, MXRA5, CTHRC1, ERBB2, DPYSL3, COL3A1, COL5A2, COL8A1
Column: 41598_2022_7685_MOESM2_ESM.xlsx-Supp_Table_S1-Supplementary_Table_S1_Prediction_accuracy_in_section_D2; 41598_2022_7685_MOESM2_ESM.xlsx-Supp_Table_S2-Supplementary_Table_S2_Comparison_of_prediction_accuracy_between_single-task_and_multi-task_leaning; 41598_2022_7685_MOESM2_ESM.xlsx-Supp_Table_S4-Supplementary_Table_S4_Prediction_accuracy_in_sections_E_and_F
Caption: ESR1, 0.424 (SD = 0.050; ERBB2), and 0.219 (SD = 0.041; MKI67) (Supplementary Table **S1**)  Supplementary Information 2

Genes (21): COL1A2, SPARC, IFI27, ISG15, COL1A1, POSTN, CTHRC1, COL3A1, FN1, LUM, SULF1, MMP14, CTSK, COL10A1, DPYSL3, COL8A1, PDGFRL, THBS2, MXRA5, IL32, COL5A2
Column: 41598_2022_7685_MOESM2_ESM.xlsx-Supp_Table_S8-Supplementary_Table_S8_Semi-supervised_learning_Training_sections_D1_and_D3_Test_section_D2; 41598_2022_7685_MOESM2_ESM.xlsx-Supp_Table_S9-Supplementary_Table_S9_Semi-supervised_learning_Training_sections_D2_and_D3_Test_section_D1; 41598_2022_7685_MOESM2_ESM.xlsx-Supp_Table_S10-Supplementary_Table_S10_Semi-supervised_learning_Training_sections_D1_and_D2_Test_section_D3; 41598_2022_7685_MOESM2_ESM.xlsx-Supp_Table_S11-Supplementary_Table_S11_Comparison_of_prediction_accuracy_between_VGG16_and_DenseNet121
Caption: ESR1, 0.424 (SD = 0.050; ERBB2), and 0.219 (SD = 0.041; MKI67) (Supplementary Table **S1**)  Supplementary Information 2

Paper: PMC8904587
